Paper: PMC8899594
Source: Rummagene, which extracts columns of genes from supplementary tables. Genes are given as human symbols even where the study used another organism, and not in the table's order.

Column: DataSheet_1.docx-0-The_clinical_characteristics_of_patients_included_in_this_study
Caption: genes (10, 11) were used to annotate the cell types of each cluster ( **Supplementary Table S1**)  Click here for additional data file
Genes (19): ACTA2, BLNK, CD207, CD34, CD3E, CD3G, CD68, CD79A, CSF1R, EPCAM, ID1, KRT19, MARCO, MCAM, MYLK, PECAM1, PTPRC, SFN, VWF

Column: DataSheet_1.docx-0-The_clinical_characteristics_of_patients_included_in_this_study_5; DataSheet_1.docx-0-The_clinical_characteristics_of_patients_included_in_this_study_6
Caption: genes (10, 11) were used to annotate the cell types of each cluster ( **Supplementary Table S1**)  Click here for additional data file
Genes (18): APOE, C1QA, C1QB, CCL3L1, CD1C, CD1E, CD2, CD3D, CD3E, CD3G, CD68, CSF1R, FOLR2, GLDN, MARCO, NUPR1, RNASE1, TREM2

Column: DataSheet_1.docx-0-The_clinical_characteristics_of_patients_included_in_this_study_7
Caption: genes (10, 11) were used to annotate the cell types of each cluster ( **Supplementary Table S1**)  Click here for additional data file
Genes (19): APOE, C1QA, C1QB, CCL3L1, CD1C, CD1E, CD2, CD3D, CD3E, CD3G, CD68, CSF1R, FOLR2, GLDN, MARCO, NES, NUPR1, RNASE1, TREM2

Column: DataSheet_1.docx-0-The_clinical_characteristics_of_patients_included_in_this_study_12; DataSheet_1.docx-0-The_clinical_characteristics_of_patients_included_in_this_study_13; DataSheet_1.docx-0-The_clinical_characteristics_of_patients_included_in_this_study_14; DataSheet_1.docx-0-The_clinical_characteristics_of_patients_included_in_this_study_15; DataSheet_1.docx-0-The_clinical_characteristics_of_patients_included_in_this_study_16
Caption: genes (10, 11) were used to annotate the cell types of each cluster ( **Supplementary Table S1**)  Click here for additional data file
Genes (18): BANK1, CD79A, CLEC4C, DERL3, DNASE1L3, FCER1A, IGLL5, JCHAIN, LAMP5, LILRA4, LRRC26, MS4A1, MZB1, PACSIN1, PAX5, SCT, SDC1, SHD

Column: DataSheet_1.docx-1-gene
Caption: genes (10, 11) were used to annotate the cell types of each cluster ( **Supplementary Table S1**)  Click here for additional data file
Genes (14): ARL14, CXCL1, CXCL2, CXCL8, DENND2C, EDN1, FABP4, IL1B, MAP2K3, MUC4, OLFM4, PIGR, PTGS2, TCIM

Column: DataSheet_1.docx-2-gene
Caption: genes (10, 11) were used to annotate the cell types of each cluster ( **Supplementary Table S1**)  Click here for additional data file
Genes (18): ALG3, COX6C, DAD1, DBI, DDOST, DPM1, DPM2, DPM3, HSPB1, MAN1A1, RPN1, RPN2, RPS26, RPS27, SERF2, SPCS1, TNFSF10, UQCR10

Column: DataSheet_1.docx-3-gene
Caption: genes (10, 11) were used to annotate the cell types of each cluster ( **Supplementary Table S1**)  Click here for additional data file
Genes (48): APOC1, APOE, CD163L1, CD36, CD52, CENPF, CLDN4, CTSD, DHRS2, ELF3, F13A1, FCER1A, GPNMB, GPX2, H1-5, H2AZ1, H4C3, HLA-DPB1, HLA-DQA2, HLA-DRA, HLA-DRB1, HMGB2, HSPA1A, HSPH1, IFI27, IFI6, IL2RA, KRT17, KRT19, KRT7, LGALS1, LIPA, LY86, MKI67, NRP1, NUPR1, PCLAF, PDK4, PTGS2, S100A2, S100P, SLC40A1, SPINK1, SPP1, STMN1, TMIGD3, TOP2A, TUBB
